Paper: PMC4244109
Gene lists read by software from the paper's tables and supplementary files (Rummagene). Names were converted to human gene symbols, whatever the organism studied; row order is not kept.

Column: pone.0113071.s002.doc-0-Gene_Symbol
Caption: with gene transcription (HDAC1), stem cell (LGR5), endothelial (VWF) and mucin production (MUC2) markers (**Table S2**)  Genes and primers used in the GeXP hCellMarkerPlex RT-PCR. Reference genes (bold) are used for normalisation and calculation of relative gene expression levels. A synthetic internal reverse transcription and PCR amplification control target is also incorporated (italic).(DOC)  Click here for additional data file
Genes (21): ACTG2 B2M B4GALNT2 CASP3 CCND1 CDX1 CDX2 CNN1 COL1A1 DES EZR HDAC1 KRT18 LGR5 MS4A12 MUC2 NTN1 PCNA SLC9A2 UBE2D2 VWF
